Source: Rummagene, which extracts columns of genes from supplementary tables. Genes are given as human symbols even where the study used another organism, and not in the table's order.

Genes (73): ACER2, ACTA2, AMIGO2, CALD1, CDKN1A, CKB, CLEC1B, CLEC4E, CLU, CREM, DDAH1, DUSP4, EEIG2, FAM149A, FBXO48, FHL1, FOSL2, FXYD7, GNG11, GP1BB, GP6, HBEGF, IRAK2, IRS2, ITGA2B, ITGB3, KCTD6, LGALSL, MPIG6B, MTURN, MYL9, NMUR1, NR4A3, NRGN, PDE4D, PDLIM1, PER1, PFKFB3, PHACTR1, POMP, PPBP, PPP1R3B, RAB7B, RBPMS2, ROGDI, SELP, SERPINE1, SH3BGRL2, SIK1, SLA, SLC16A6, SLC6A4, SLC7A11, SLPI, SMIM3, SRXN1, TAGLN, TENT5A, TGM3, THBS1, THBS2, TIMP3, TMEM40, TMOD1, TMSB15A, TOM1L1, TP53INP2, TREML1, TRMT44, TUBB1, TWF1, VEGFA, YOD1
Column: Table_2.xlsx-DEGs_of_PBMCs_dpi_0-Gene
Caption: Click here for additional data file

Genes (226): ACER3, ADAP2, ADGRE1, AGRN, ALDH1L2, AMBN, ANG, ANXA1, AQP9, ARL11, ASAH1, ASAP3, ASRGL1, ATOH7, ATP8B4, AXL, AZU1, B3GNT5, BAG3, BCL2L14, BMX, BST2, C1R, C2, C3AR1, C5AR1, CALD1, CALHM6, CARD6, CASP1, CASP3, CCDC88A, CCR1, CCR2, CCRL2, CD180, CEBPD, CHI3L2, CHMP5, CHMP7, CHPT1, CIDEB, CLDN3, CLEC4E, CLEC5A, CLIC2, CMKLR1, CMPK2, CNIH4, CRELD2, CRYBG3, CTNNA1, CTNND1, CXCL10, CYSLTR2, DDX60, DHX58, DNAJA1, DRAM1, DSTN, DTX3L, EHD4, EHHADH, EIF2AK2, ENTPD1, EPSTI1, ETV7, F13A1, F5, FAM111A, FAM111B, FCGR1A, FCN1, FFAR2, FN1, GAPT, GBE1, GIMAP4, GK, GLIPR1, GMPR, GNB4, GNLY, GPBAR1, GXYLT2, GZMB, HERC5, HERC6, HEXB, HK3, HMGN5, HMOX1, HNMT, HSP90B1, IFI44, IFI44L, IFI6, IFIH1, IFIT1, IFIT2, IFIT3, IFITM3, IGSF6, IRF7, ISG15, ISG20, ITSN1, JCHAIN, KCNE3, KLRD1, KYNU, LAP3, LCN2, LGALS3BP, LGALS8, LGALS9, LMAN1, LPAR6, LRP11, LTB4R, LTBR, LTF, LY6D, LYZ, MANSC1, MCEMP1, MCTP1, MERTK, MFSD1, MMP19, MORC3, MRPL47, MS4A4A, MS4A7, MX1, MX2, MYCL, MZB1, NAGK, NFE2, NMI, NRG1, NRP2, NUDT7, NXPE3, OAS1, OAS2, OASL, P2RX4, P2RY1, PARP12, PARP14, PARP9, PILRA, PLAC9, PLBD1, PLOD1, PLSCR1, PLXNC1, POGLUT2, PPA1, PRRG4, PSTPIP2, QPCT, RBM47, RHPN2, RIGI, RIN2, RMI1, RNASE4, RNASE6, RNASEL, ROGDI, RSAD2, RTP4, S100A12, S100A2, S100A6, S100A8, S100A9, SCARB2, SCPEP1, SEL1L3, SERPINB10, SERPING1, SIGLEC1, SLC16A1, SLC2A5, SLC35G1, SLC39A8, SLFN11, SLPI, SNX24, SOAT1, SPARC, STAP1, STAT1, STEAP4, STXBP1, TCEAL8, TFEC, THAP2, THBS1, THEMIS2, TIAM1, TLR7, TLR8, TMEM144, TMEM156, TMEM254, TMEM47, TNFRSF17, TNFRSF1A, TNFSF10, TNFSF13B, TOM1L1, TRIM14, TSPAN13, UNC93B1, USP18, VCAN, XAF1, XG, ZBP1, ZCCHC2, ZNFX1
Column: Table_2.xlsx-DEGs_of_PBMCs_dpi_7-Gene
Caption: Click here for additional data file

Genes (118): ALDH1L2, AMBN, ANKRD22, AQP9, ATOH7, B3GNT5, BCL2L14, BUB1B, CALHM6, CASP3, CCR1, CCR2, CHEK1, CHI3L2, CLEC4E, CLEC5A, CMPK2, CPT1A, CXCL10, DDX60, DHX58, DLGAP5, DRAM1, DTX3L, E2F7, E2F8, EIF2AK2, EPSTI1, ESPL1, ETV7, F13A1, FAM111A, FAM111B, FCGR1A, FXYD7, GINS1, GZMB, HERC5, HERC6, HK3, HMMR, HNMT, IFI44, IFI6, IFIH1, IFIT1, IFIT2, IFIT3, IFITM3, IRF7, ISG15, ISG20, ITSN1, KIF11, KIF20A, KIF23, KLRD1, LAP3, LCN2, LGALS8, LGALS9, LRP11, LTB4R, LTF, LY6D, LYZ, MANSC1, MASTL, MCM10, MORC3, MS4A4A, MS4A7, MX1, MX2, NFE2, NOD1, OAS1, OAS2, OASL, PARP14, PARP9, PLBD1, PLSCR1, POLE, PSTPIP2, RHPN2, RIGI, RMI1, RNASEL, ROGDI, RSAD2, RTP4, S100A12, S100A8, S100A9, SEL1L3, SERPINB10, SLC2A5, SLC39A8, SLC71A2, SLFN11, SLPI, SNURF, SOAT1, STAT1, STXBP1, TFEC, THBS1, TLR8, TMEM254, TNFSF10, TNFSF13B, TTK, USP18, VCAN, XAF1, ZBP1, ZNFX1
Column: Table_2.xlsx-DEGs_of_PBMCs_dpi_14-Gene
Caption: Click here for additional data file

Genes (139): ABCA1, ADGRE1, ADIRF, AMBN, ANXA8, APOE, ATP1B1, AXL, BST2, BUB1B, C1QA, C1QB, C1QC, C1R, C1S, C3, C3AR1, C4A, CALHM6, CAV1, CCL2, CCL8, CCNB1, CCNB3, CCNF, CD209, CD5L, CD68, CD8B, CDC20, CDCA5, CDCA8, CDT1, CLDN3, CLEC4E, CNN3, COL1A1, COL1A2, COL3A1, CPQ, CRABP1, CTSL, CTTNBP2NL, CXCL10, CXCL13, CXCL9, CXCR6, DAB2, DHX58, DKK3, DLGAP5, DSTN, DUSP4, DUSP5, E2F7, E2F8, EEIG2, EGR3, EPB41L3, ESPL1, FABP3, FABP5, FCGR1A, FXYD7, GINS1, GPNMB, GZMK, HAVCR2, HERC5, IDO1, IFI44, IFI6, IFITM3, ISG15, ISG20, ISYNA1, KIF20A, KIF23, KIFC1, KRT19, KRT8, LCN2, LGALS9, LGMN, LIPG, LMNA, MARCO, MASTL, MELK, MERTK, MMP14, MRC1, MS4A4A, MS4A7, MSR1, MX1, NR4A3, NUPR1, OAS1, OASL, P2RX4, PDPN, PLA2G7, PLAC9, PLAU, POSTN, PRG4, PRR11, RAB7B, RGL1, ROGDI, RSAD2, S100A2, S100A8, SCARB2, SDC2, SERPINH1, SIGLEC1, SIK1, SLC11A1, SLC2A5, SLPI, SOD3, SPARC, SPP1, STXBP1, TFPI2, TIMD4, TM4SF1, TMEM144, TMEM254, TNFAIP6, TP53INP2, TTK, UBE2C, USP18, VCAM1, VSIG4, XAF1
Column: Table_2.xlsx-DEGs_of_PBMCs_dpi_21-Gene
Caption: Click here for additional data file

Genes (81): ARL5B, ARRDC3, CALD1, CD163, CD83, CDKN1A, CKB, CLEC1B, CLU, COQ10B, CREM, CSF2RB, DNASE1L2, DUSP4, DUSP5, ECM1, EMILIN2, F13A1, F5, FBXO48, FCER1G, FHL1, FOSL2, GNG11, GPR183, HBEGF, IFNGR1, IL10, INSIG1, IRS2, ITGA2B, ITGB3, KCTD6, LCN2, LGALSL, MAP4K5, MS4A2, MYL9, NFIL3, NMUR1, NR4A2, NRGN, PDE4D, PDLIM1, PER1, PFKFB3, PHACTR1, PLBD1, PLEKHF2, PLK3, POMP, PRDM1, PTAFR, PYY, REM2, RGS1, RGS2, RNFT1, SERPINB6, SERPINE1, SH3BGRL2, SIK1, SLC16A6, SLC40A1, SLPI, SOX13, STK17B, TAGLN, TGIF2, TGM3, THBS1, TMOD1, TMSB15A, TNFAIP3, TP53INP2, TREML1, TRIB1, TRMT44, TUBB1, TUBB6, ZBTB10
Column: Table_2.xlsx-DEGs_of_CD8__dpi_0-Gene
Caption: Click here for additional data file

Genes (323): ACADM, ACTB, ANP32E, ARHGAP11A, ASF1B, ASPM, ATAD2, ATAD5, ATOH7, AURKA, AURKB, BARD1, BIRC5, BLM, BRCA1, BRCA2, BRI3BP, BST2, BUB1, BUB1B, CALD1, CASP3, CBX5, CCNA2, CCNB1, CCNB2, CCNB3, CCNE1, CCNE2, CCNF, CCR2, CCR5, CCRL2, CDC20, CDC25C, CDC45, CDC6, CDCA2, CDCA3, CDCA5, CDCA7, CDCA8, CDK1, CDK2, CDKN2C, CDKN3, CDT1, CENPA, CENPE, CENPF, CENPI, CENPN, CENPT, CENPU, CEP55, CHAF1B, CHEK1, CIP2A, CISH, CIT, CKAP2, CKAP2L, CKB, CKS1B, CLEC1B, CLSPN, CLU, CMPK2, COL1A1, COL1A2, COL3A1, COX7A2, CPT1A, CTLA4, CX3CR1, CXCL10, DCK, DCN, DDX39A, DDX60, DEPDC1, DEPDC1B, DHFR, DHX58, DLGAP5, DTL, DTX3L, DUT, E2F2, E2F7, E2F8, ECM1, ECT2, EEIG2, EIF2AK2, EMP1, ENDOD1, EPSTI1, ERCC6L, ESCO2, ESPL1, EXO1, EZH2, F13A1, F5, FABP3, FABP5, FANCD2, FANCI, FBXO5, FEN1, FHL1, FKBP5, FOXM1, FSTL1, GEN1, GINS1, GNG11, GNLY, GPNMB, GPR180, GPR34, GZMB, H2AZ1, HACD4, HASPIN, HAT1, HAUS1, HELLS, HERC5, HERC6, HJURP, HMGB2, HMGB3, HMGN2, HMGN5, HMMR, HNMT, HPRT1, HYLS1, IFI44, IFI6, IFIT1, IFIT2, IFIT3, IFITM3, IGF2BP3, IRF7, ISG20, ITPRIPL1, KIF11, KIF15, KIF18A, KIF18B, KIF20A, KIF20B, KIF22, KIF23, KIF2C, KIF4A, KIFC1, KNL1, KNTC1, KPNA2, LCN2, LDHA, LGALS9, LGALSL, LIN7C, LITAF, LMNB1, LPCAT2, LRRC40, LTA4H, LXN, LY96, LYZ, MAD2L1, MASTL, MBOAT1, MCM10, MCM2, MCM3, MCM4, MCM6, MELK, MFAP5, MIS18A, MKI67, MND1, MRPL33, MRPL47, MRPL50, MTBP, MTHFD2, MX1, MX2, MYBL2, MYL9, NCAPG, NCAPG2, NCAPH, NDC80, NEIL3, NEK2, NNT, NOS2, NUF2, NUP37, NUPR1, NUSAP1, OAS1, ORC1, PARPBP, PBK, PCLAF, PCNA, PDCD1, PDLIM1, PDXP, PHF19, PI16, PLBD1, PLK1, PLK4, PNP, POGLUT2, POLE, POLE2, PPBP, PPIL1, PRC1, PRDX1, PRDX3, PRDX6, PRR11, PSMA5, PSMC3IP, PSMD1, PSMG2, PTTG1, RACGAP1, RAD51, RAD51AP1, RAD54L, RFC4, RIGI, RMI1, RMI2, RPA3, RRM2, RSAD2, RTP4, RUMY1, S100A12, S100A4, SAMD3, SASS6, SCARB1, SERPINB10, SERPINB6, SERPING1, SFXN3, SGO1, SGO2, SH3BGRL2, SHCBP1, SKA1, SKA2, SLC16A1, SLC25A44, SLC40A1, SLFN11, SLPI, SMC2, SNRPD1, SNRPG, SPAG5, SPARC, SPC24, SPC25, SPDL1, ST6GALNAC2, STIL, STMN1, SUSD1, SUV39H2, TAF12, TAGLN, TCF19, TEX30, THAP2, TICRR, TK1, TM2D2, TMEM254, TMEM60, TMOD1, TMPO, TMSB15A, TNFSF10, TOP2A, TPM4, TPX2, TRAIP, TREML1, TROAP, TSLIG3A, TTK, TUBB, TUBB1, TXN, UBE2C, UBE2T, UHRF1, USP18, WDHD1, WEE1, XAF1, YWHAZ, ZBP1, ZGRF1, ZNF367
Column: Table_2.xlsx-DEGs_of_CD8__dpi_7-Gene
Caption: Click here for additional data file

Genes (339): ACTB, ACTG1, AGTPBP1, AKAP5, ALDH1B1, ANXA2, AOAH, ARHGAP11A, ARHGAP26, ASF1B, ASPM, ATAD2, ATAD5, AURKA, AURKB, BARD1, BATF, BIRC5, BLM, BLVRB, BRCA1, BRI3BP, BST2, BUB1, BUB1B, CCL5, CCNA2, CCNB1, CCNB2, CCNB3, CCNE1, CCNE2, CCNF, CCR2, CCR3, CCR5, CCRL2, CD244, CD70, CD86, CDC20, CDC25C, CDC42EP3, CDC45, CDC6, CDC7, CDCA2, CDCA3, CDCA5, CDCA7, CDCA8, CDK1, CDK2, CDKN2A, CDKN2C, CDKN3, CDT1, CENPA, CENPE, CENPF, CENPN, CENPO, CENPT, CENPU, CEP55, CFP, CHAF1A, CHAF1B, CHEK1, CHTF18, CIT, CKAP2, CKAP2L, CLIC5, CLSPN, CMPK2, CPT1A, CSF1, CTLA4, CX3CR1, CXCL10, CYRIA, DCK, DDX39A, DDX60, DEPDC1, DEPDC1B, DHX58, DLGAP5, DNAJC9, DOCK5, DPP3, DSCC1, DTL, DUSP14, DUSP4, DUT, E2F1, E2F2, E2F7, E2F8, ECT2, EEIG2, EFHD2, EIF2AK2, EME1, EMP1, ENDOD1, ENTPD1, EOMES, EPSTI1, ERCC6L, ESCO2, ESPL1, ETV7, EXO1, EZH2, F13A1, FABP3, FAM89B, FANCA, FANCD2, FAR2, FASLG, FBXO5, FEN1, FGR, FKBP5, FLNA, FOXM1, GEN1, GINS1, GINS2, GINS3, GNLY, GPR19, GPR55, GTSE1, GZMB, GZMK, H2AZ1, HASPIN, HAVCR2, HELLS, HERC5, HERC6, HIVEP3, HJURP, HMGB2, HMGB3, HMGN5, HMMR, HRH2, HSH2D, HSPA2, IFI44, IFI6, IFIT1, IFIT2, IFIT3, IFITM3, IFNG, IGF2BP3, IL10, IL15RA, IL21R, IL2RB, INCENP, IRF7, ISG15, ISG20, ISYNA1, ITPRIPL1, KCNB1, KIF11, KIF15, KIF18A, KIF18B, KIF20A, KIF22, KIF23, KIF2C, KIF4A, KIFC1, KLF10, KNL1, KNTC1, KPNA2, LAYN, LCN2, LGALS9, LMNB1, LPCAT2, MAD2L1, MASTL, MBOAT1, MCM10, MCM2, MCM3, MCM4, MCM5, MCM6, MCM7, MELK, MIS18A, MKI67, MMS22L, MND1, MORC3, MTBP, MTFR2, MTHFD2, MX1, MX2, MXD3, MYBL2, MYO1C, MYO1F, NCAPD2, NCAPG, NCAPG2, NCAPH, NDC80, NEIL3, NEK2, NKG7, NOS2, NRM, NSD2, NUF2, NUSAP1, OAS1, OASL, ODF2, ORC1, P2RY11, PARPBP, PBK, PCLAF, PCNA, PDCD1, PDXP, PHF19, PIMREG, PKMYT1, PLCD1, PLEKHO2, PLK1, PLK4, PNP, POC1A, POLD1, POLE, POLE2, PRC1, PRDM1, PRDX1, PRF1, PRR11, PRR5L, PSMA5, PSMC3IP, RACGAP1, RAD51, RAD51AP1, RAD54L, RECQL4, RFC4, RHNO1, RIGI, RMI1, RMI2, RPA3, RRM2, RSAD2, RTP4, RUMY1, RUNX2, S100A12, S100A4, S100A6, SAMD3, SCARB1, SDF2L1, SFXN3, SGO1, SGO2, SHCBP1, SIAH2, SKA1, SKA2, SLBP, SLC1A5, SMC2, SMPD1, SMTN, SPAG5, SPC24, SPDL1, ST6GALNAC2, STIL, STMN1, STX11, SUSD1, SUV39H2, TBX21, TCF19, TICRR, TIGIT, TK1, TMEM254, TNFAIP2, TNFRSF1B, TNFSF10, TOE1, TOP2A, TOX2, TP53I13, TP73, TPM4, TPX2, TRAIP, TTK, TUBA1B, TUBA4A, TUBB, TUBB4B, TYMS, UBE2C, UBE2S, UHRF1, USP18, WDHD1, WEE1, XAF1, ZBP1, ZFPM1, ZGRF1, ZNF367
Column: Table_2.xlsx-DEGs_of_CD8__dpi_14-Gene
Caption: Click here for additional data file

Genes (474): ABI3BP, ACTB, ACTG1, ADAM9, ADIRF, AGTPBP1, AIF1, AKAP5, AKR1C8, ALCAM, ALDH1A2, AMBN, ANLN, ANXA1, ANXA2, ANXA5, ANXA8, AOAH, APOE, ARHGAP11A, ARHGAP26, ASB2, ASF1B, ASPM, ATAD2, ATAD5, ATOH7, ATP1B1, AURKA, AURKB, BARD1, BHLHE40, BIRC5, BLVRB, BRCA2, BRI3BP, BST2, BTG3, BUB1, BUB1B, C1R, C1S, C2, C3, C3AR1, C4A, CALD1, CALHM6, CAV1, CCL2, CCL3L1, CCL4, CCL5, CCL8, CCN2, CCNA2, CCNB1, CCNB2, CCNB3, CCNE1, CCNE2, CCNF, CCR1, CCR2, CCR3, CCR5, CCRL2, CD163, CD68, CD70, CD9, CDC20, CDC25C, CDC45, CDC6, CDC7, CDCA2, CDCA3, CDCA5, CDCA7, CDCA8, CDH11, CDK1, CDK2, CDKN1A, CDKN2A, CDKN2C, CDKN3, CDR2, CDT1, CENPA, CENPE, CENPF, CENPK, CENPN, CENPO, CENPT, CENPU, CENPW, CEP55, CFP, CHAF1B, CHEK1, CHPT1, CIT, CKAP2, CKAP2L, CKS1B, CKS2, CLIC5, CLSPN, CLU, CMPK2, CNN3, COL1A2, COL3A1, COL6A2, CPT1A, CRIP2, CSF1, CSF1R, CSF2RA, CTLA4, CTSB, CTSL, CXCL10, CXCL16, CXCL9, CXCR3, CXCR6, CYFIP1, CYRIA, DAB2, DCK, DDX39A, DEPDC1, DEPDC1B, DHFR, DHX58, DIAPH3, DKK3, DLGAP5, DNAJC9, DPP3, DSCC1, DSTN, DTL, DUSP4, DUSP5, DUSP6, DUT, DYNLL1, E2F1, E2F2, E2F7, E2F8, ECM1, ECT2, EEIG2, EFEMP1, EHD2, EIF4E3, EME1, ENDOD1, ENTPD1, EOMES, ERCC6L, ESCO2, ESPL1, ETV7, EXO1, EZH2, F13A1, F2R, FABP3, FABP5, FAM111A, FANCA, FANCD2, FANCI, FAR2, FASLG, FBXO5, FCER1G, FEN1, FGR, FKBP10, FMOD, FN1, FOXB1, FOXM1, FRMD4B, FSTL1, GCNA, GEN1, GINS1, GINS3, GJA1, GLIPR1, GM2A, GNG10, GNLY, GPNMB, GPR180, GPR19, GPRC5A, GPRIN3, GRK3, GTSE1, GYG1, GZMB, GZMK, H2AZ1, HASPIN, HAT1, HAUS4, HAVCR2, HELLS, HERC5, HERC6, HIVEP3, HJURP, HK3, HMGB2, HMGB3, HMGN2, HMGN5, HMMR, HMOX1, HNMT, HSPA2, HTRA1, IDO1, IFI44, IFI6, IFIT1, IFIT2, IFIT3, IFITM3, IFNG, IGF2BP3, IGFBP5, IGFBP7, IL13RA1, IL15RA, IL2RB, INCENP, ISG15, ISG20, ISYNA1, ITGAV, ITGB3, ITPRIPL1, KIF11, KIF15, KIF18A, KIF18B, KIF20A, KIF20B, KIF22, KIF23, KIF2C, KIF4A, KIFC1, KLF5, KLRD1, KLRK1, KNL1, KNTC1, KPNA2, KRT19, KRT8, LAG3, LAYN, LCN2, LDHA, LGALS1, LGALS3, LGALS9, LGMN, LITAF, LMNA, LMNB1, LRP11, LRRN4CL, LYZ, MAD2L1, MAFB, MAGOHB, MARCKS, MARCO, MAST2, MASTL, MBOAT1, MCM10, MCM2, MCM3, MCM4, MCM5, MCM6, MCM7, MELK, MGP, MIS18A, MKI67, MMP14, MND1, MPEG1, MS4A7, MSR1, MTBP, MTFR2, MTHFD2, MX1, MXD3, MYBL2, MYO1C, MYO1F, NCAPD2, NCAPG, NCAPG2, NCAPH, NDC80, NEIL3, NEK2, NIBAN1, NKG7, NRM, NRP1, NSD2, NUF2, NUSAP1, OAS1, OASL, ODF2, ORC1, P2RX4, P2RY11, PAQR4, PARPBP, PBK, PCLAF, PCNA, PDCD1, PDE8A, PDLIM1, PDPN, PHF19, PIMREG, PKMYT1, PLA2G2D, PLA2G7, PLAAT3, PLK1, PLK2, PLK4, PNP, POC1A, PODXL, POLE, POLE2, PRC1, PRDM1, PRDX1, PRF1, PRG4, PRR11, PRR5L, PSAT1, PSMC3IP, PTGR1, PTGS2, RAB13, RACGAP1, RAD51, RAD51AP1, RAD54L, RARRES2, RFC4, RHNO1, RHOC, RMI1, RMI2, RNASE4, RPA3, RRM2, RSAD2, RUMY1, RUNX2, S100A2, SACK1D, SAMD3, SCARB1, SDC2, SEMA7A, SERPINE1, SERPING1, SERPINH1, SFXN3, SGO1, SGO2, SH3BP4, SHCBP1, SIRPA, SKA1, SKA2, SLBP, SLC11A1, SLC16A6, SLC1A5, SLC2A3, SLC2A5, SLC41A2, SLC6A6, SMC2, SMPD3, SNX10, SOD3, SPAG5, SPARC, SPC24, SPC25, SPDL1, SPP1, ST6GALNAC2, STIL, STMN1, STX11, STXBP1, SYCE2, TACC3, TCF19, TFPI2, TICRR, TIGIT, TIMD4, TIMP1, TK1, TM4SF1, TMEM254, TNFRSF1B, TNFRSF9, TNFSF9, TNIP3, TOP2A, TOX2, TPM4, TPX2, TRAIP, TRIP10, TROAP, TTK, TTLL1, TUBA1B, TUBB, TUBB4A, TUBB4B, UBE2C, UBE2S, UBE2T, UHRF1, UPK1B, USP18, VAT1, VCAM1, VCAN, VIM, WDHD1, WEE1, WIPI1, ZBP1, ZFPM1, ZGRF1, ZNF367
Column: Table_2.xlsx-DEGs_of_CD8__dpi_21-Gene
Caption: Click here for additional data file

Genes (63): ADGRE1, ADIRF, ANKRD22, ANXA8, APOE, C1QA, C1QB, C1QC, C1S, C3, C4A, CALHM6, CAV1, CCL2, CD209, CD5L, CNN3, CTSL, CTTNBP2NL, CXCL13, CXCL9, CXCR6, DKK3, EPB41L3, FABP5, FFAR2, GPNMB, GZMK, HAVCR2, HMOX1, IDO1, KRT19, KRT8, LCN2, LGMN, LIPG, MARCO, MERTK, MMP14, MRC1, MS4A7, MSR1, PDPN, PLA2G7, POSTN, PRG4, RGL1, S100A12, S100A2, S100A8, S100A9, SDC2, SERPINH1, SLC11A1, SLC2A5, SOD3, SPP1, TFPI2, TIMD4, TM4SF1, TNFAIP6, VCAM1, VSIG4
Column: Table_4.xlsx-PBMC_cluster_1-Gene
Caption: of 359 DEGs of the infected group for 7 dpi revealed 5 clusters ( **Supplementary Table 4**)  Click here for additional data file

Genes (126): AGRN, ALDH1L2, ANXA1, AQP9, ASRGL1, ATP8B4, AZU1, B3GNT5, BCL2L14, C2, CARD6, CASP1, CASP3, CCL8, CCR2, CCRL2, CEBPD, CHMP7, CHPT1, CLEC5A, CMPK2, CTNNA1, CXCL10, DDX60, DHX58, DNAJA1, DTX3L, EHHADH, EIF2AK2, ENTPD1, EPSTI1, ETV7, F13A1, FAM111A, FAM111B, FCGR1A, GAPT, GBE1, GIMAP4, GPBAR1, HERC5, HERC6, HEXB, HNMT, IFI44, IFI44L, IFI6, IFIH1, IFIT1, IFIT2, IFIT3, IFITM3, IRF7, ISG15, ISG20, ITSN1, KYNU, LAP3, LGALS3BP, LGALS8, LGALS9, LMAN1, LPAR6, LRP11, LTB4R, LY6D, LYZ, MANSC1, MFSD1, MORC3, MRPL47, MX1, MX2, NAGK, NFE2, NMI, NRP2, NXPE3, OAS1, OAS2, P2RY1, PARP12, PARP14, PARP9, PLBD1, PLSCR1, PLXNC1, PPA1, PSTPIP2, RBM47, RHPN2, RIGI, RNASE4, RNASEL, RSAD2, RTP4, S100A6, SEL1L3, SERPINB10, SIGLEC1, SLC16A1, SLC35G1, SLC39A8, SLC71A2, SLFN11, SLPI, STAT1, STEAP4, TCEAL8, TFEC, THAP2, TIAM1, TLR7, TLR8, TMEM156, TNFSF10, TNFSF13B, TRIM14, TSPAN13, UNC93B1, USP18, VCAN, XAF1, ZBP1, ZCCHC2, ZNFX1
Column: Table_4.xlsx-PBMC_cluster_2-Gene
Caption: of 359 DEGs of the infected group for 7 dpi revealed 5 clusters ( **Supplementary Table 4**)  Click here for additional data file

Genes (44): ACTA2, AMIGO2, CALD1, CKB, CLEC1B, CLU, DDAH1, EEIG2, FAM149A, FBXO48, FHL1, GNG11, GP6, IRS2, ITGA2B, ITGB3, KCTD6, MPIG6B, MTURN, MYL9, NMUR1, NRGN, PDE4D, PDLIM1, PER1, POMP, RBPMS2, SELP, SERPINE1, SLC16A6, SLC6A4, SMIM3, SRXN1, TAGLN, TIMP3, TMEM40, TMOD1, TMSB15A, TP53INP2, TREML1, TRMT44, TUBB1, TWF1, YOD1
Column: Table_4.xlsx-PBMC_cluster_3-Gene
Caption: of 359 DEGs of the infected group for 7 dpi revealed 5 clusters ( **Supplementary Table 4**)  Click here for additional data file

Genes (36): ARL5B, ARRDC3, CD83, CHPT1, COQ10B, CREM, CSF2RB, DNASE1L2, EMILIN2, FBXO48, FCER1G, HBEGF, INSIG1, IRS2, KCTD6, MS4A2, NFIL3, NMUR1, PDE4D, PER1, PFKFB3, PHACTR1, PLEKHF2, PLK3, POMP, REM2, RNFT1, SIK1, SLPI, SOX13, STK17B, TGIF2, TGM3, THBS1, TRIB1, ZBTB10
Column: Table_4.xlsx-CD8__cluster_1-Gene
Caption: of 359 DEGs of the infected group for 7 dpi revealed 5 clusters ( **Supplementary Table 4**)  Click here for additional data file

Genes (24): AURKB, CASP3, CD86, CDCA3, CDKN2C, DUT, DYNLL1, ENDOD1, FOXM1, GINS3, HASPIN, HJURP, INCENP, KIF18B, MND1, NSD2, PIMREG, PNP, SLC25A44, ST6GALNAC2, STMN1, TACC3, TRAIP, TUBA1B
Column: Table_4.xlsx-CD8__cluster_2-Gene
Caption: of 359 DEGs of the infected group for 7 dpi revealed 5 clusters ( **Supplementary Table 4**)  Click here for additional data file

Genes (53): ANP32E, ATAD2, BARD1, BLM, BRCA1, BRI3BP, CCNB1, CCNE1, CDC25C, CDCA7, CENPT, CHEK1, CLSPN, COX7A2, DEPDC1B, DHFR, DSCC1, ERCC6L, ESCO2, FABP3, FANCD2, GEN1, H2AZ1, HAT1, HPRT1, KIF2C, KNTC1, MCM6, MIS18A, MKI67, MTBP, MTHFD2, NCAPG2, NEIL3, NUP37, POLE, POLE2, PSMG2, RAD51, RAD51AP1, RFC4, RPA3, RRM2, SMC2, SNRPD1, STIL, SUV39H2, TICRR, TM2D2, TMPO, TYMS, WDHD1, YWHAZ
Column: Table_4.xlsx-CD8__cluster_3-Gene
Caption: of 359 DEGs of the infected group for 7 dpi revealed 5 clusters ( **Supplementary Table 4**)  Click here for additional data file

Genes (84): ABI3BP, ADIRF, AKR1C8, ALDH1A2, AMBN, ANXA5, ANXA8, APOE, ASB2, BHLHE40, C1R, C1S, C3, C3AR1, C4A, CAV1, CCL2, CCL4, CCL8, CCN2, CDH11, CDR2, CNN3, CRIP2, CTSB, CTSL, CXCL10, CXCL16, CXCL9, CXCR6, DAB2, DKK3, DSTN, DUSP4, EEIG2, EFEMP1, EHD2, FKBP10, FMOD, FN1, GJA1, GPRC5A, GRK3, HTRA1, IDO1, ITGAV, KLRD1, KLRK1, KRT19, KRT8, LGMN, LRP11, LRRN4CL, MARCO, MMP14, MS4A7, MSR1, NIBAN1, PDPN, PLA2G2D, PLA2G7, PODXL, PRG4, PSAT1, RAB13, RARRES2, S100A2, SDC2, SERPING1, SERPINH1, SLC16A6, SLC2A5, SOD3, SPP1, STXBP1, TFPI2, TIMD4, TIMP1, TM4SF1, TNFSF9, TNIP3, TRIP10, UPK1B, VCAM1
Column: Table_4.xlsx-CD8__cluster_4-Gene
Caption: of 359 DEGs of the infected group for 7 dpi revealed 5 clusters ( **Supplementary Table 4**)  Click here for additional data file

Paper: PMC10318438
